Paper: PMC12886612
Source: Rummagene, which extracts columns of genes from supplementary tables. Genes are given as human symbols even where the study used another organism, and not in the table's order.

Column: 12672_2026_Article_4404.nxml-Table_1-Targets
Genes (9): MMP9, MMP7, JUN, PRSS1, MMP1, TGFBR2, TOP2A, MMP14, MMP13

Column: 12672_2026_4404_MOESM1_ESM.docx-0-Gene
Genes (5): MMP1, JUN, GAPDH, MMP13, TGFBR2
